Paper: PMC4164537
Source: Rummagene, which extracts columns of genes from supplementary tables. Genes are given as human symbols even where the study used another organism, and not in the table's order.

Column: pone.0107247.s009.docx-0-Gene_symbol
Caption: S4 and 11 genes that were up-regulated by more than 2-fold in CD166- cells (**Table S5**)  Differentially expressed genes by >2-fold in CD166- cells. (p<0.05).(DOCX)  Click here for additional data file
Genes (10): BMP7, COL6A1, ELOVL5, HSPA12A, LIPA, PLK2, PRRX2, SUN1, TUBB2A, TUBB2B

Column: pone.0107247.s008.docx-0-Gene_symbol
Caption: data identified 26 genes that were up-regulated by more than 2-fold in CD166+ cells (**Table S4**)  Differentially expressed genes by >2-fold in CD166+ cells. (p<0.05).(DOCX)  Click here for additional data file
Genes (21): ACP6, AKR1C3, BST2, C4BPB, DSG2, FOLR1, GAGE12G, GAGE2B, GAGE4, GAGE5, KRT17, KRT7, LGALS3BP, MAPKAPK3, MFAP5, MOCOS, OCIAD2, OLR1, PLEK2, SLFN11, TSPAN8
